Paper: PMC10578686
Source: Rummagene, which extracts columns of genes from supplementary tables. Genes are given as human symbols even where the study used another organism, and not in the table's order.

Column: medi-102-e35404.nxml--Gene_symbol
Caption: targets into the STRING database to construct a protein-protein interaction (PPI) network consisting of 3**1**  Information of potential targetsMTORIL2HIF1ARPS6KB1CAV1ESR1AKT1CTNNB1IGF1RIL6FOXO1EGFRTP53
Genes (13): AKT1 CAV1 CTNNB1 EGFR ESR1 FOXO1 HIF1A IGF1R IL2 IL6 MTOR RPS6KB1 TP53
